Paper: PMC6968813
Source: Rummagene, which extracts columns of genes from supplementary tables. Genes are given as human symbols even where the study used another organism, and not in the table's order.

Column: hiv-12-9.nxml--Enzyme
Caption: in the treatment of R-sensitive poly-DR-TB and mono-DR-TB. Relevant drug–drug interactions are described in **Table 4**  Potential drug–drug interactions between antiretroviral and antitubercular drugsHepatic 5ʹ glucuronidationCYP1A2CYP3A4 and CYP3A5CYP2B6CYP2C8CYP2C9CYP2C19CYP2D6Pgp/BCRP/MRP1Uridine 5ʹ-diphospho-glucuronosyltransferase (UGT)
Genes (6): CYP1A2, CYP2D6, CYP2C8, CYP2C19, CYP2B6, CYP2C9
